Paper: PMC11631212
Gene lists read by software from the paper's tables and supplementary files (Rummagene). Names were converted to human gene symbols, whatever the organism studied; row order is not kept.

Column: fcae428_supplementary_data.pdf-2-No
Genes (9): ALS2, ANG, FIG4, FUS, SETX, SOD1, SPG11, TARDBP, VAPB
